Gene lists read by software from the paper's tables and supplementary files (Rummagene). Names were converted to human gene symbols, whatever the organism studied; row order is not kept.

Genes (5): AOX1, ARIH1, CARD16, GHRH, SERPINA5
Column: sensors-22-07558.nxml--Acronym
Caption: **Table A1**  The acronyms usedAOARICOPCVFSRGRFPCIPPD

Paper: PMC9571167
